Paper: PMC6328535
Gene lists read by software from the paper's tables and supplementary files (Rummagene). Names were converted to human gene symbols, whatever the organism studied; row order is not kept.

Column: 41598_2018_37188_MOESM1_ESM.docx-0-Gene
Caption: upon the specific proteins indicated. The entire gel blots are shown in Supplementary Figure **S5**  Supplementary Information
Genes (7): AKT3 CXCL8 PTEN RAF1 GAPDH MMP2 PMEL
